Paper: PMC3552705
Gene lists read by software from the paper's tables and supplementary files (Rummagene). Names were converted to human gene symbols, whatever the organism studied; row order is not kept.

Column: 1755-8794-6-S1-S10.nxml--Gene; 1755-8794-6-S1-S10.pdf-6-Gene
Caption: that RF classifiers reached better predictive performance than SVM models (Table 1 and Figure **3**)  List of high-scoring genes with specific expression in the liverF11SERPINC1APOA2BG398937AKR1D1F9C6ITIH2LPA/PLGACSM2PON1CPB2AFMNR0B2ALBCYP4A11PGLYRP2SLC22A7
Genes (15): PGLYRP2, CPB2, CYP4A11, SERPINC1, F9, C6, PON1, SLC22A7, NR0B2, APOA2, F11, ALB, AFM, ITIH2, AKR1D1

Column: 1755-8794-6-S1-S10.pdf-5-Gene
Genes (14): SCN2A, GNAO1, TRIM9, HS6ST3, UNC13A, SYN2, NCAN, FAIM2, SV2A, FXYD7, OPCML, ANKS1B, NTRK2, CELF4
